Gene lists read by software from the paper's tables and supplementary files (Rummagene). Names were converted to human gene symbols, whatever the organism studied; row order is not kept.

Genes (5): EZH2, BMI1, KDM1A, SUZ12, SUV39H1
Column: oncotarget-05-2016.nxml--Transcription_factor
Caption: level. The connection between loss of E-cadherin and tumor progression has been well established [**1**]  Epigenetic factors involved in EMTHDACsEZH2SUZ12BMI1SUV39H1G9aLSD1KDM6B (JMJD3)

Paper: PMC4039141
